Gene lists read by software from the paper's tables and supplementary files (Rummagene). Names were converted to human gene symbols, whatever the organism studied; row order is not kept.

Genes (5): CD86 COL1A1 GAPDH STAT3 VDR
Column: nutrients-12-00973.nxml--Antibody
Caption: SDS-PAGE gels and analyzed by Western blot, by using specific primary antibodies shown in **Table 4**  Specific antibodies used for Western blot analysisVDRCOL1A1STAT3Phospho STAT3Alpha SMAVimentinCD86GAPDH

Paper: PMC7230839
